Gene lists read by software from the paper's tables and supplementary files (Rummagene). Names were converted to human gene symbols, whatever the organism studied; row order is not kept.

Genes (5): TNFRSF11B, BGLAP, GAPDH, DLX5, TNFRSF11A
Column: main.nxml-Table_1-Gene_Symbol

Paper: PMC11762666
